Paper: PMC10308649
Source: Rummagene, which extracts columns of genes from supplementary tables. Genes are given as human symbols even where the study used another organism, and not in the table's order.

Column: 12864_2023_9461_MOESM3_ESM.xlsx-eggNOG_annotation-Preferred_name
Caption: We have aligned a total of **3**  Additional file 3: Table S3. Spreadsheet representing and summarising all results from the annotation of E. nipponicum predicted proteins
Genes (2462): AAGAB, AAK1, AAMP, AARS1, AARS2, AASDHPPT, AASS, ABAT, ABCB5, ABCB8, ABCC1, ABCC10, ABCE1, ABCF1, ABCF2, ABCF3, ABCG4, ABHD1, ABHD12, ABHD4, ABT1, ACAA2, ACACA, ACAD9, ACADL, ACADS, ACADSB, ACAT2, ACBD3, ACLY, ACO2, ACP3, ACSS2, ACSS3, ACTB, ACTG1, ACTN2, ACTR10, ACTR2, ACTR3, ACTR3B, ACTR6, ADA, ADAM10, ADAM12, ADAM17, ADAMTS2, ADAT2, ADCY9, ADD3, ADH5, ADI1, ADK, ADO, ADORA3, ADPRS, ADSL, AGBL4, AGBL5, AGL, AGO1, AHCY, AHI1, AHSA1, AIFM1, AIMP1, AIP, AJM1, AK1, AK7, AK8, AK9, AKIRIN2, ALDH18A1, ALDH2, ALDH3A1, ALDH5A1, ALDH6A1, ALDH7A1, ALG12, ALG14, ALG2, ALG3, ALG5, ALG6, ALG8, ALKBH4, ALKBH7, ALKBH8, ALPL, ALYREF, AMBRA1, AMDHD1, AMMECR1L, AMPD3, AMT, ANAPC10, ANK1, ANKFY1, ANKMY2, ANKRD13D, ANKRD16, ANKRD42, ANO8, ANXA5, ANXA7, AP1M1, AP2A2, AP2M1, AP2S1, AP3B2, AP3D1, AP3M2, APEX1, APEX2, AQP1, AQR, ARCN1, ARFGEF1, ARFRP1, ARG2, ARHGAP4, ARID4A, ARIH1, ARIH2, ARL11, ARL13B, ARL2, ARL3, ARL5B, ARMC7, ARMC9, ARMH1, ARMH3, ARNT, ARPC1A, ARPC3, ARPC4, ARPC5, ASAH2, ASAP1, ASB13, ASCC2, ASH2L, ASNSD1, ASPG, ATAD1, ATAD2B, ATG12, ATG16L1, ATG2B, ATG3, ATG5, ATG7, ATG9A, ATOSA, ATP10A, ATP11A, ATP13A1, ATP1A1, ATP1B1, ATP2B4, ATP2C1, ATP5F1A, ATP5F1C, ATP5F1D, ATP5MC2, ATP5MF, ATP5MG, ATP5PB, ATP5PD, ATP5PO, ATP6V1A, ATP6V1C2, ATP6V1D, ATP6V1E1, ATP6V1F, ATP6V1H, ATP8A2, ATPAF2, ATPSCKMT, ATRX, ATXN3, AUH, AURKA, AWAT2, B3GALT1, B3GAT1, B4GALT6, B9D1, BACC1, BAG4, BAG6, BAIAP3, BANF1, BBS1, BCAP31, BCAS3, BCAT1, BCAT2, BCKDHA, BCKDHB, BCS1L, BDP1, BECN1, BIRC5, BLM, BLOC1S1, BMS1, BOLA3, BOLL, BPNT1, BPNT2, BPTF, BRAP, BRCC3, BRF1, BRIX1, BRK1, BROX, BRPF1, BSX, BTBD9, BTF3L4, BUB1, BUB3, BUD13, BUD23, BUD31, C11orf58, C11orf65, C16orf89, C19orf47, C1QBP, C1orf53, C22orf23, C8orf82, C9orf78, C9orf85, CABLES1, CACNA1A, CACNA2D4, CACNB2, CACTIN, CAD, CADPS2, CALB1, CALM1, CALM3, CALR, CAMK2A, CAMK2B, CAMK4, CAMSAP1, CAND2, CANX, CAP1, CAPN7, CAPZB, CARHSP1, CARM1, CASK, CBLL1, CBS, CBY1, CCAR1, CCDC12, CCDC124, CCDC28A, CCDC42, CCDC47, CCDC6, CCDC63, CCNB2, CCNB3, CCNC, CCND3, CCNH, CCNJL, CCNK, CCNQ, CCNY, CCNYL1, CCR4, CCT2, CCT3, CCT4, CCT5, CCT6A, CCT7, CCT8, CD151, CD2BP2, CDC20, CDC27, CDC34, CDC40, CDC42, CDC50A, CDC5L, CDC6, CDC7, CDC73, CDK1, CDK11B, CDK20, CDK2AP1, CDK6, CDK7, CDK9, CDKL1, CDKN2AIP, CDO1, CDPF1, CDS1, CELF1, CELF4, CEP164, CEP78, CERS1, CERS6, CETN3, CFAP100, CFAP126, CFAP20, CFAP206, CFAP263, CFAP298, CFAP43, CFAP44, CFAP45, CFAP47, CFAP52, CFAP57, CFAP90, CFAP91, CFAP96, CFAP97D1, CHAF1B, CHAT, CHD1, CHD1L, CHDH, CHEK1, CHIC2, CHLSN, CHMP1A, CHMP1B, CHMP3, CHMP4B, CHMP5, CHMP6, CHN1, CHN2, CHORDC1, CHP1, CHRNA1, CHTF18, CIAO1, CIAO2B, CIAO3, CIMAP1B, CIMAP3, CIRSR, CISD3, CKAP5, CLASP1, CLCN6, CLIP4, CLMN, CLN3, CLP1, CLPB, CLPP, CLPTM1, CLPTM1L, CLPX, CLTC, CLXN, CLYBL, CMBL, CMC1, CMPK1, CNEP1R1, CNFN, CNGA4, CNGB1, CNN2, CNNM2, CNOT1, CNOT11, CNOT3, CNOT6L, CNOT7, CNOT9, COPB1, COPB2, COPE, COPS2, COPS3, COPS4, COPS5, COPS6, COPZ1, COQ2, COQ3, COQ4, COQ5, COQ7, COQ8A, COQ9, CORO2A, COTL1, COX11, COX15, COX17, COX19, COX4I2, COX5A, CPD, CPEB1, CPEB2, CPLX1, CPOX, CPPED1, CPSF1, CPSF2, CPSF3, CPSF4, CPSF6, CPT1B, CRACR2A, CRAT, CRCP, CREBRF, CRIP2, CRIPT, CRLS1, CRMP1, CRNKL1, CROCC, CS, CSE1L, CSK, CSNK1A1, CSNK2A1, CSNK2B, CSRNP3, CSTF1, CSTF2, CTDSPL, CTDSPL2, CTH, CTNNBL1, CTNND1, CTNS, CTR9, CTSA, CTSB, CTSC, CTU1, CUL1, CUL2, CUL5, CUX1, CWC15, CWC27, CWF19L1, CWF19L2, CYB561, CYB5B, CYB5D1, CYB5R2, CYFIP1, CYFIP2, CYP21A2, CYRIA, CYTH3, CZIB, D2HGDH, DACH1, DAD1, DARS1, DAXX, DAZAP2, DBR1, DBT, DCAF13, DCAF6, DCLK3, DCLRE1A, DCTN4, DCTN5, DCTN6, DDAH1, DDB1, DDC, DDHD1, DDOST, DDX10, DDX18, DDX19B, DDX20, DDX23, DDX24, DDX27, DDX31, DDX39A, DDX3X, DDX41, DDX42, DDX46, DDX47, DDX49, DDX52, DDX56, DEGS1, DEK, DENND6A, DENR, DERA, DERL1, DERL2, DGAT1, DGKI, DGKQ, DHDDS, DHFR, DHPS, DHRS12, DHRS3, DHTKD1, DHX15, DHX16, DHX33, DHX34, DHX35, DHX36, DHX37, DHX38, DHX57, DHX8, DIMT1, DIRAS2, DIS3L, DKC1, DLD, DLG4, DLGAP4, DLST, DLX1, DMAP1, DMWD, DNA2, DNAAF10, DNAAF11, DNAAF5, DNAH1, DNAH10, DNAH12, DNAH2, DNAH3, DNAH5, DNAH6, DNAH7, DNAI2, DNAI3, DNAI4, DNAJA1, DNAJA3, DNAJA4, DNAJB13, DNAJB6, DNAJB9, DNAJC11, DNAJC13, DNAJC15, DNAJC2, DNAJC25, DNAJC27, DNAJC3, DNAJC7, DNAJC8, DNAJC9, DNAL1, DNALI1, DNLZ, DNM1L, DOC2B, DOCK6, DOCK7, DOLK, DPF3, DPH2, DPH5, DPH6, DPM1, DPP3, DPP7, DPP9, DPYSL5, DRC1, DRC11, DRC11L, DRC2, DRC3, DRC4, DRC7, DRC8, DRC9, DRG1, DRG2, DROSHA, DSCC1, DSTYK, DTD1, DTL, DTWD1, DUS1L, DUS2, DUSP16, DUSP19, DUSP23, DUSP6, DYNC1H1, DYNC2H1, DYNLL1, DYNLL2, DYNLT1, DYRK2, DZIP1, EAF1, EBF4, EBNA1BP2, ECE1, ECHDC1, ECI2, ECPAS, ECSIT, EDEM2, EDEM3, EDF1, EED, EEF1B2, EEF2, EEF2K, EEFSEC, EFCAB10, EFHC1, EFTUD2, EGFL7, EHBP1, EIF1AD, EIF1B, EIF2B1, EIF2B2, EIF2B4, EIF2S1, EIF2S2, EIF3A, EIF3B, EIF3D, EIF3H, EIF3K, EIF3M, EIF4A3, EIF4E, EIF5B, ELAC1, ELAVL1, ELMOD2, ELOB, ELOVL7, ELP4, EMC1, EMC10, EMC7, EMC8, EMG1, EML1, EML2, ENDOG, ENO1, ENPP6, ENSA, ENTPD4, ENTPD6, EPB41L4A, EPN2, ERAL1, ERBB4, ERCC2, ERCC3, ERCC4, ERCC6, ERGIC3, ERH, ERI1, ERMP1, ERP44, ESCO1, ESF1, ESS2, ETF1, ETFA, ETFB, ETV1, EVI5, EWSR1, EXO1, EXOC2, EXOC3, EXOC5, EXOC8, EXOSC10, EXOSC2, EXOSC3, EXOSC4, EXOSC5, EXOSC9, FAH, FAM177A1, FAM221A, FAM32A, FAM50A, FAN1, FANCM, FANK1, FARS2, FARSA, FARSB, FAT3, FBP1, FBXL20, FBXL4, FBXO32, FBXO8, FCHSD2, FDPS, FDX2, FDXR, FECH, FEN1, FER1L6, FERRY3, FGF6, FGFR2, FH, FICD, FIG4, FIGNL1, FITM2, FKBP4, FKBP8, FLII, FLNA, FLOT1, FLOT2, FMNL1, FMNL3, FNTA, FNTB, FOXB1, FOXD2, FOXI1, FOXJ1, FOXJ3, FOXK1, FOXK2, FOXL1, FOXM1, FPGS, FRG1, FRMD5, FRRS1, FRY, FSCN1, FTH1, FTSJ1, FURIN, FUT3, FUT8, FXN, FZD4, FZD7, FZD8, FZR1, G6PD, GABARAP, GABARAPL2, GABBR1, GABBR2, GAK, GALE, GALK2, GALNT1, GALNT10, GALNT16, GALR1, GALT, GAMT, GATAD1, GATB, GATD3, GBA2, GBE1, GCLC, GCLM, GCNA, GCNT4, GET3, GET4, GFM2, GFUS, GGA1, GGCT, GGPS1, GHITM, GID8, GINS1, GINS2, GINS3, GINS4, GIPC3, GLA, GLDC, GLRX3, GLS, GLT1D1, GMDS, GMPPA, GMPPB, GMPS, GNA11, GNAI1, GNAL, GNAS, GNAZ, GNB2, GNB4, GNB5, GNL3, GNPNAT1, GOLPH3, GOLT1B, GOSR1, GOT1, GOT2, GPAA1, GPATCH1, GPCPD1, GPD1, GPD2, GPI, GPN1, GPN2, GPN3, GPR107, GPS1, GPSM1, GPT, GRHPR, GRIK2, GRIN1, GRK6, GRM1, GRPEL1, GRSF1, GRTP1, GRWD1, GSK3B, GSPT1, GSS, GSTZ1, GTF2A2, GTF2B, GTF2E1, GTF2F1, GTF2F2, GTF2H2, GTF2H3, GTPBP1, GTPBP2, GUCY2D, GUF1, GUK1, GYG1, GYS2, H1-0, H1-1, H3-5, H3C15, H4C7, HACL2, HADH, HADHA, HADHB, HAGH, HAL, HARS1, HASPIN, HAT1, HBS1L, HCCS, HCFC1, HCFC2, HCRTR2, HDAC3, HDAC6, HDAC8, HDC, HDDC2, HDHD5, HECTD1, HELQ, HEMK2, HERC4, HGD, HGH1, HGS, HIBADH, HID1, HMBS, HMGB1, HMGCL, HMGCR, HNF4G, HNRNPC, HNRNPH1, HOXB2, HPD, HPDL, HPF1, HRH3, HSCB, HSD17B10, HSDL2, HSF1, HSP90B1, HSPA5, HSPA9, HSPBAP1, HSPD1, HSPE1, HTATSF1, HTR2C, HUNK, HUWE1, HYDIN, HYOU1, HYPK, IARS2, ICMT, ID1, IDH2, IDH3A, IDH3G, IDI1, IFRD1, IFT140, IFT172, IFT20, IFT38, IFT46, IFT52, IFT54, IFT56, IFT57, IFT81, IFT88, IGBP1, IGF1R, IGFN1, IK, ILK, ILKAP, IMMP1L, IMMT, IMP3, IMP4, IMPACT, IMPDH2, ING4, INO80, INSM2, INTS11, INTS13, INTS4, INTS6, IPO5, IPO7, IPPK, IQUB, IRF4, ISCA1, ISCA2, ISL1, ISOC2, ISY1, ITPA, ITPKA, ITPR3, ITSN2, IVD, IWS1, JAGN1, JMJD1C, JMJD6, JOSD1, JPH3, KANK3, KARS1, KAT2A, KAT5, KAT7, KATNA1, KATNAL2, KATNB1, KAZN, KCMF1, KCNH1, KCNH3, KCNH5, KCNH6, KCNIP4, KCNK18, KCNK3, KCNMA1, KCNU1, KCTD16, KDELR2, KDM3A, KDM6A, KDM8, KHDRBS3, KIAA0513, KIAA0930, KIF14, KIF17, KIF1B, KIF23, KIF27, KIF2A, KIF3A, KIF3B, KIF4A, KIF5A, KIF6, KIFAP3, KIN, KLHL18, KMT2A, KMT5A, KPNA2, KPNB1, KRI1, KRR1, KRTCAP2, KTI12, KY, L2HGDH, L3MBTL3, LACTB, LACTB2, LAMA2, LANCL3, LARGE1, LASP1, LCAT, LCMT1, LENG1, LEO1, LHX1, LIAS, LIG1, LIMS1, LIN37, LIN54, LIN9, LLGL1, LMF2, LMLN, LMO7, LNPK, LNX1, LOXHD1, LPCAT3, LPP, LRBA, LRR1, LRRC23, LRRC34, LRRC57, LRRC58, LRRC72, LRRFIP2, LRRIQ3, LRSAM1, LSG1, LSM14A, LSM2, LSM3, LSM7, LTA4H, LUC7L3, LVRN, LYPLA2, LZTFL1, MACROH2A1, MAD2L1, MADD, MAF1, MAGI1, MAGI2, MAK16, MANF, MAP2K1, MAP2K4, MAP2K7, MAP3K7, MAPDA, MAPK1, MAPK11, MAPKAPK2, MARCHF5, MARK3, MAU2, MAX, MBD2, MBTPS1, MBTPS2, MCAT, MCCC2, MCEE, MCM2, MCM3, MCM4, MCM6, MCM7, MCM8, MCM9, MCTS1, MCU, MDH1B, MDH2, ME1, MED10, MED14, MED18, MED19, MED20, MED21, MED22, MED4, MED6, MED7, MED8, MEIG1, MELTF, MEMO1, MEOX2, MEPCE, METAP1D, METAP2, METTL1, METTL13, METTL14, METTL16, METTL17, METTL18, METTL3, METTL5, METTL9, MFAP1, MFGE8, MFSD1, MFSD11, MFSD12, MGAT1, MGME1, MICU1, MICU3, MIMS1, MINDY2, MINDY3, MIPEP, MLH1, MLST8, MLYCD, MMAA, MMAB, MMACHC, MMUT, MND1, MNS1, MOB4, MOGS, MOK, MON2, MORC2, MORN3, MPC1, MPC2, MPI, MRAS, MRE11, MRPL1, MRPL11, MRPL13, MRPL14, MRPL15, MRPL16, MRPL17, MRPL2, MRPL22, MRPL24, MRPL27, MRPL28, MRPL30, MRPL39, MRPL45, MRPL49, MRPL51, MRPL55, MRPL58, MRPS12, MRPS16, MRPS18A, MRPS2, MRPS21, MRPS24, MRPS25, MRPS33, MRPS6, MRPS7, MRPS9, MSH6, MSI1, MSRA, MTA1, MTAP, MTHFS, MTIF2, MTM1, MTMR2, MTMR7, MTOR, MTREX, MVD, MVP, MXD1, MYEF2, MYH11, MYL6, MYLIP, MYLK4, MYO3A, MYO6, MYO7A, MYOF, N4BP2L2, NAA15, NAA20, NAA25, NAA50, NACA, NADK2, NAMPT, NAP1L3, NAPA, NAPRT, NARS1, NAT10, NAT9, NAXD, NAXE, NCALD, NCAPD2, NCAPG, NCAPH, NCBP2, NCBP3, NCK2, NCKAP1, NCKAP1L, NDE1, NDUFA10, NDUFA12, NDUFA13, NDUFA8, NDUFA9, NDUFAF1, NDUFAF3, NDUFAF5, NDUFAF6, NDUFB7, NDUFB8, NDUFS1, NDUFS2, NDUFS3, NDUFS4, NDUFS6, NDUFS7, NDUFS8, NDUFV1, NDUFV2, NEK11, NELFCD, NEO1, NETO2, NEUROD1, NEUROD4, NF1, NFS1, NFU1, NFX1, NFYB, NFYC, NHP2, NIF3L1, NIPBL, NIT1, NIT2, NLE1, NLK, NMD3, NME5, NME7, NME8, NMNAT2, NMT1, NOB1, NOC4L, NOCT, NOL10, NOL6, NOP56, NOSIP, NOVA1, NOVA2, NPC1, NPC2, NPEPPS, NPFFR1, NPFFR2, NPHP1, NPLOC4, NPR2, NR5A2, NRBP1, NSA2, NSF, NSUN2, NT5C2, NT5C3A, NTHL1, NTMT1, NTN1, NUBP1, NUBPL, NUDC, NUDCD3, NUDT21, NUDT6, NUDT9, NUFIP1, NUMB, NUP155, NUP35, NUP54, NUP62, NUP93, NUP98, NVL, NXF1, NXT2, OAT, ODAD2, ODAD3, OGA, OGDH, OGFOD1, OGT, OLA1, OPA1, OPA3, OPLAH, OR1L8, ORAI2, ORC1, ORC2, ORC4, ORMDL1, OSBPL6, OSBPL9, OSGEP, OSGEPL1, OSTC, OTUB1, OTUD5, OTUD6B, OVOL1, OXSM, P4HB, PABPC1, PABPC4, PABPN1, PAF1, PAFAH1B1, PAFAH1B2, PAK4, PAK5, PAM16, PAN3, PANK4, PAQR3, PARD6B, PARG, PARP1, PARP3, PARS2, PAX5, PAX6, PBK, PC, PCBP3, PCCA, PCCB, PCDH7, PCDHGB6, PCGF3, PCID2, PCMT1, PCNP, PCYT2, PDCD10, PDCD2, PDCD4, PDCD5, PDCL3, PDE1B, PDE2A, PDE4D, PDE7A, PDHB, PDHX, PDIA3, PDLIM4, PDLIM7, PDSS1, PELO, PEPD, PES1, PFDN2, PFDN5, PFDN6, PGAM5, PGAP3, PGD, PGGT1B, PGK1, PGLS, PGM1, PGP, PGRMC2, PHAF1, PHETA1, PHF10, PHF12, PHF14, PHGDH, PHKA1, PHKA2, PHKB, PHKG1, PI4K2B, PI4KA, PICALM, PICK1, PIF1, PIGA, PIGB, PIGC, PIGK, PIGL, PIGM, PIGO, PIGU, PIGW, PIK3C3, PIK3CA, PIKFYVE, PIM1, PIN1, PIN4, PIP5K1A, PITHD1, PITPNB, PITRM1, PKHD1L1, PLA2G6, PLAC8, PLCB4, PLCG2, PLCL2, PLCXD3, PLD1, PLD3, PLK1, PLRG1, PLSCR1, PMPCA, PMS2, PNKP, PNO1, PNPLA6, POLA1, POLD1, POLD2, POLDIP3, POLE2, POLE3, POLG, POLH, POLK, POLQ, POLR1A, POLR1C, POLR1H, POLR2A, POLR2B, POLR2C, POLR2F, POLR2H, POLR2I, POLR2L, POLR3A, POLR3B, POLR3F, POLR3H, POLRMT, POMP, POR, PORCN, POU4F1, POU6F2, PPA2, PPCDC, PPCS, PPEF2, PPFIA1, PPFIA3, PPIE, PPIH, PPIL2, PPIL3, PPIL6, PPIP5K2, PPM1G, PPME1, PPP1CA, PPP1CB, PPP1R10, PPP1R11, PPP1R12C, PPP1R2, PPP1R7, PPP1R8, PPP1R9B, PPP2CB, PPP2R1A, PPP2R2C, PPP2R3A, PPP2R3C, PPP2R5D, PPP3CC, PPP3R1, PPP4C, PPP4R3B, PPP6C, PPWD1, PQBP1, PRC1, PRCP, PREP, PRIM1, PRIM2, PRKACA, PRKCI, PRKCZ, PRKD2, PRKG1, PRKG2, PRKRIP1, PRLHR, PRMT5, PRMT7, PRMT8, PRODH, PROP1, PROX1, PRPF18, PRPF3, PRPF38A, PRPF38B, PRPF39, PRPF4, PRPF8, PRSS22, PRSS56, PRXL2B, PSAT1, PSD, PSD2, PSMA2, PSMA3, PSMA4, PSMA5, PSMA6, PSMA7, PSMB1, PSMB2, PSMB3, PSMB5, PSMB6, PSMB7, PSMC1, PSMC3, PSMC4, PSMC5, PSMC6, PSMD1, PSMD11, PSMD12, PSMD13, PSMD2, PSMD3, PSMD4, PSMD6, PSMD7, PSMD8, PSMD9, PSME3, PSME3IP1, PSMF1, PTCH1, PTDSS1, PTEN, PTGES3, PTPA, PTPMT1, PTPN11, PTPN2, PTPN4, PTPRE, PTPRS, PTRH2, PTS, PUDP, PUF60, PURA, PUS1, PUS10, PUS3, PUS7, PWP2, PXDN, PYCARD, PYM1, PYROXD1, QDPR, QNG1, QPCT, QSOX1, QTGAL, QTRT1, QTRT2, R3HCC1L, RAB10, RAB14, RAB18, RAB1A, RAB27A, RAB27B, RAB35, RAB5IF, RAB6A, RAB7A, RABGEF1, RABGGTA, RABGGTB, RABIF, RABL2B, RACK1, RAD1, RAD50, RAD54B, RAD54L2, RAE1, RALA, RALGAPA2, RALY, RAN, RAP1A, RARS1, RARS2, RASGRF1, RASSF8, RBBP6, RBM12B, RBM17, RBM18, RBM19, RBM22, RBM25, RBM28, RBM39, RBM42, RBM4B, RBM5, RBM7, RBM8A, RBMX2, RBX1, RCAN2, RCC1, RCL1, RCN2, RECQL4, REM1, RFC1, RFC3, RFC4, RFC5, RFK, RFWD3, RFX1, RFX7, RGS20, RGS3, RGS4, RHBDL2, RHOA, RHOB, RIBC2, RIC8B, RIDA, RILPL1, RILPL2, RIMS2, RIOK1, RIOK2, RIOX1, RLIM, RMND1, RNASEH2A, RNASEK, RNF11, RNF113A, RNF13, RNF146, RNF185, RNF2, RNF20, RNF32, ROPN1L, RPA1, RPA2, RPAP3, RPE, RPF1, RPF2, RPGRIP1L, RPIA, RPL10A, RPL10L, RPL12, RPL13, RPL15, RPL17, RPL18A, RPL21, RPL23A, RPL26L1, RPL27, RPL27A, RPL28, RPL3, RPL35, RPL36A, RPL37, RPL37A, RPL38, RPL4, RPL5, RPL6, RPL7A, RPL8, RPLP0, RPN1, RPS10, RPS12, RPS13, RPS14, RPS15, RPS16, RPS17, RPS18, RPS19, RPS21, RPS23, RPS24, RPS25, RPS26, RPS28, RPS5, RPS6KA2, RPS6KA3, RPS8, RPUSD1, RRAGB, RRM1, RRP1B, RRP8, RRP9, RSL1D1, RSL24D1, RSPH1, RSPH3, RSPH4A, RSPH6A, RSPH9, RSU1, RTCA, RTCB, RTEL1, RTF1, RTF2, RTRAF, RUNX2, RUSF1, RWDD1, RWDD4, RYK, RYR2, SAAL1, SACM1L, SAE1, SALL1, SAMD1, SAMD8, SAP18, SAP30BP, SART1, SBDS, SBNO1, SCAF4, SCAI, SCARB2, SCFD1, SCG5, SCML2, SCN11A, SCNN1A, SCO1, SCOC, SCRT2, SCYL1, SCYL2, SDAD1, SDC2, SDCBP, SDF2L1, SDHA, SDHAF2, SDHC, SDHD, SDR16C5, SEC13, SEC14L2, SEC24B, SEC61A1, SEC63, SEH1L, SEL1L, SELENOO, SELENOT, SENP1, SENP7, SEPHS1, SEPTIN4, SEPTIN7, SERAC1, SERINC3, SERINC5, SERPINB1, SESN1, SET, SETD2, SETDB1, SF1, SF3A1, SF3A2, SF3A3, SF3B1, SF3B3, SF3B4, SF3B5, SFSWAP, SGF29, SGK1, SGPL1, SGSM3, SH2B1, SH3BGR, SH3BP1, SHANK1, SHANK2, SHANK3, SHKBP1, SHMT1, SHMT2, SHOC2, SIAH2, SIK3, SIRT1, SIRT3, SIRT6, SIRT7, SIX6, SKIC2, SKIC8, SKP1, SLBP, SLC11A2, SLC12A1, SLC12A8, SLC17A7, SLC17A9, SLC22A3, SLC25A1, SLC25A11, SLC25A15, SLC25A20, SLC25A22, SLC25A24, SLC25A3, SLC25A31, SLC25A36, SLC25A42, SLC25A44, SLC25A46, SLC25A47, SLC25A53, SLC29A1, SLC2A13, SLC30A1, SLC30A5, SLC30A6, SLC32A1, SLC33A1, SLC35A2, SLC35C1, SLC35D1, SLC35E1, SLC38A7, SLC38A9, SLC39A9, SLC3A2, SLC44A2, SLC52A3, SLC5A11, SLC5A7, SLC68A1, SLC6A2, SLC6A3, SLC6A8, SLC6A9, SLC7A4, SLC8B1, SLC9A8, SLC9B2, SLK, SLMAP, SLU7, SMAD3, SMAD4, SMAP1, SMARCA1, SMARCAD1, SMARCB1, SMARCE1, SMC1A, SMC2, SMC3, SMG6, SMNDC1, SMS, SMU1, SNAP23, SNAP25, SNAP29, SNAPC3, SND1, SNF8, SNIP1, SNRK, SNRNP200, SNRNP40, SNRPA, SNRPA1, SNRPB, SNRPB2, SNRPD1, SNRPD3, SNRPE, SNRPF, SNRPG, SNTA1, SNUPN, SNW1, SNX7, SOAT1, SOAT2, SOCS7, SOD1, SOD2, SORT1, SOX3, SPAG6, SPAG9, SPAST, SPCS2, SPECC1L, SPEF1, SPG21, SPINT3, SPMAP1, SPMIP5, SPNS1, SPON1, SPOPL, SPR, SPRING1, SPRTN, SPTBN1, SPTLC1, SPTLC2, SQOR, SRBD1, SRMS, SRP54, SRP68, SRPRA, SRPRB, SRRM2, SRRT, SRSF1, SRSF11, SRSF12, SRSF7, SS18L2, SSB, SSNA1, SSR3, SSR4, SSRP1, ST13, ST7, STAG1, STAMBP, STARD10, STIP1, STK16, STK17A, STK3, STK33, STK36, STK39, STK4, STOM, STOML2, STRAP, STT3A, STT3B, STUB1, STX16, STX1A, STX5, STX6, STX7, SUCLG1, SUCLG2, SUDS3, SUGP1, SUGT1, SUN2, SUOX, SUPT4H1, SUPT5H, SUPT6H, SURF1, SURF4, SUZ12, SVIL, SYNGR1, SYTL3, SYVN1, TAF11, TAF15, TAF2, TAF6, TALDO1, TAMM41, TAOK1, TAPT1, TARBP2, TARDBP, TASP1, TAT, TATDN1, TBC1D10A, TBC1D12, TBC1D13, TBC1D14, TBC1D15, TBC1D19, TBC1D20, TBC1D22B, TBC1D31, TBC1D5, TBC1D9, TBCB, TBCCD1, TBCD, TBL1XR1, TBPL2, TCF15, TCF7, TCP1, TCP11L1, TDP2, TEAD1, TEKT1, TEKT2, TEKT4, TEP1, TEX264, TEX9, TFAP2A, TFAP2C, TFAP4, TFPI, TFPI2, TGFB1I1, TGS1, TH, THAP4, THOC1, THOC2, THOC3, THRB, TIMELESS, TIMM10, TIMM17B, TIMM21, TIMM22, TIMM23, TIMM50, TIMM8B, TIPIN, TIPRL, TKT, TKTL2, TLCD4, TLN2, TM2D1, TM2D2, TM2D3, TM9SF3, TM9SF4, TMBIM4, TMED10, TMED2, TMEM161B, TMEM164, TMEM17, TMEM170B, TMEM201, TMEM208, TMEM209, TMEM41A, TMEM41B, TMEM45A, TMEM50B, TMEM62, TMEM68, TMEM94, TMTC3, TNKS, TNKS2, TNNI1, TNNT2, TNPO1, TNPO2, TNPO3, TOGARAM1, TOMM22, TOMM40L, TOP1, TOP3A, TOP3B, TOPBP1, TOR1B, TPI1, TPM4, TPPP, TPPP2, TPRG1L, TPST1, TPST2, TRA2B, TRABD, TRABD2B, TRAP1, TRAPPC1, TRAPPC11, TRAPPC13, TRAPPC2, TRAPPC2L, TRAPPC3, TRAPPC6A, TRAPPC8, TRDMT1, TRIM2, TRIM24, TRIM3, TRIM37, TRIM56, TRIM59, TRIM9, TRIP13, TRIP4, TRMT11, TRMT112, TRMT1L, TRMT6, TRMT61B, TRMU, TRNAU1AP, TRNT1, TRPC4, TRPC5, TRPM3, TSFM, TSLIG3A, TSPAN13, TSPAN33, TSR1, TSTD3P, TTBK2, TTC1, TTC21B, TTC27, TTC8, TTK, TTLL1, TTLL12, TTLL13, TTLL4, TTLL6, TTLL8, TTLL9, TTPAL, TUBA1B, TUBA1C, TUBA3D, TUBA4A, TUBB2A, TUBB2B, TUBB4A, TUBE1, TUBG2, TUBGCP2, TUBGCP3, TUFM, TXN, TXN2, TXNDC9, TXNL1, TXNRD3, TYMP, TYRP1, U2AF1L4, U2AF2, U2SURP, UAP1, UBA1, UBA3, UBA5, UBA6, UBE2B, UBE2C, UBE2F, UBE2G2, UBE2H, UBE2I, UBE2J1, UBE2J2, UBE2K, UBE2Z, UBE3A, UBE3B, UBE3C, UBE3D, UBE4A, UBL5, UBLCP1, UBR3, UBR5, UBR7, UBXN1, UCHL3, UCHL5, UCK1, UCKL1, UFC1, UFD1, UFM1, UFSP2, UGCG, UGP2, ULK2, UMPS, UNC13A, UNC50, UNC80, UNG, UNKL, UPF1, UQCRB, UQCRC1, UQCRC2, UQCRQ, URM1, UROC1, UROD, USH2A, USO1, USP12, USP14, USP15, USP39, USP6NL, USP7, USP8, UTP11, UTP14A, UTP3, UVRAG, UXS1, UXT, VAC14, VAMP2, VAMP3, VAT1L, VBP1, VCL, VCP, VMP1, VPS18, VPS25, VPS29, VPS33A, VPS35, VPS36, VPS37B, VPS51, VPS52, VPS53, VPS72, VRK1, VSX2, VTA1, VTI1A, VWA3B, WARS1, WARS2, WBP11, WDFY1, WDFY3, WDFY4, WDHD1, WDR1, WDR12, WDR20, WDR26, WDR3, WDR35, WDR45B, WDR46, WDR47, WDR49, WDR7, WDR74, WDR82, WDR83, WDTC1, WIPI1, WNK3, WNT1, WNT10B, WNT4, WRAP53, WRAP73, WTAP, WTIP, XAB2, XBP1, XPNPEP3, XPO1, XRCC1, XRCC6, XRN2, XYLT2, YARS1, YARS2, YBX1, YEATS4, YIF1B, YIPF1, YIPF5, YJU2, YJU2B, YLPM1, YME1L1, YOD1, YPEL1, YRDC, YTHDC1, YWHAE, YWHAZ, ZCCHC17, ZCRB1, ZDHHC14, ZDHHC16, ZDHHC4, ZDHHC7, ZFPL1, ZFYVE1, ZMAT5, ZMPSTE24, ZMYND10, ZNF593, ZNF706, ZNF830, ZNF839, ZNG1A, ZNRF2, ZPR1, ZSWIM2, ZYG11B

Column: 12864_2023_9461_MOESM3_ESM.xlsx-Funannotate-Name
Caption: We have aligned a total of **3**  Additional file 3: Table S3. Spreadsheet representing and summarising all results from the annotation of E. nipponicum predicted proteins
Genes (362): AARS2, ABCB7, ABCE1, ABCF1, ACAA2, ACTN2, ACTR2, ACTR3B, ADCY9, ADH5, AGO2, AGO4, AK2, AMMECR1, AMMECR1L, AP1B1, AP2A2, AP2M1, AP2S1, ARFGEF2, ARIH2, ARL2, ARL5A, ARPC4, ASNSD1, ATAD3A, ATP2A2, ATP2B3, ATP2C2, ATP5F1A, ATP7A, ATP9B, B9D1, BANF1, BAP1, BIRC6, BRSK2, BUD13, CACNA1D, CACNA1I, CACNB2, CAMK2A, CAMK2D, CAP2, CCT2, CCT3, CCT5, CCT6A, CDC42, CDK1, CDK13, CDK14, CDK16, CDK8, CFAP20, CFAP70, CHMP5, CNOT9, COQ2, COQ7, CORO1A, CPEB2, CPSF2, CRIP2, CSN2, CSNK2B, CTDSPL, CTDSPL2, CTU1, CUL1, CYB5D1, DAD1, DCTN5, DDX1, DDX18, DDX39B, DDX42, DEGS1, DERL2, DHX15, DHX16, DHX38, DHX8, DIRAS2, DKC1, DNAAF10, DNAH1, DNAJA1, DNAJB4, DNAJC19, DNAJC5, DNAL1, DNM1, DNM1L, DPM1, DRC2, DRG2, DVL3, DYNLT1, DYRK1B, EEF1A1, EEF1B2, EEF2K, EFTUD2, EGLN1, EIF1, EIF2S3, ELAVL3, ELAVL4, EPN2, EXOSC10, FADS2, FDX2, FLOT2, FOXK1, FOXL1, GARS1, GBE1, GCN1, GDI1, GLUD1, GNA11, GNAI2, GNB5, GRK3, GRK6, GSK3A, GSPT1, GTPBP1, HARS1, HCN2, HCN4, HDAC1, HDAC3, HSDL2, HSPA9, HSPD1, IARS1, IFT56, IMP3, INTS11, ISL1, ITPR1, ITPR2, KCNH2, KCNH4, KCNH6, KDELR1, LIN7B, LMF2, LSM2, LUC7L, MAK16, MAN2B1, MAP2K4, MAP4K5, MAPK1, MAPK10, MAPK15, MARK1, MARK2, MARS1, MCCC2, MCM3, MDH2, MEIS1, METAP2, METTL3, MPC1, MPC2, MYH11, NAA11, NAA16, NBEAL2, NCBP2, NDUFA9, NDUFS2, NDUFS3, NDUFS7, NDUFV1, NDUFV2, NEDD4, NFS1, NFU1, NLGN1, NME5, NMT2, NPC1, NSA2, NTHL1, NUDT21, OGDH, OPA1, PAK1, PAK4, PAK5, PAX5, PAX6, PDE1B, PDE4C, PDE4D, PGK1, PICK1, PIN4, PKN2, PLCB4, PLRG1, POLR2C, POLR2F, POLR2L, POLR3B, PPIL3, PPP2CA, PPP2R1B, PPP2R3C, PPP2R5E, PPP3R1, PRKCZ, PRKD2, PRKG1, PRKG2, PRPF8, PRPS1, PSMA2, PSMA3, PSMA4, PSMB5, PSMB7, PSMC4, PSMC6, PSMD2, PSMD6, PSMD7, PSMD8, PTPN3, RAB14, RAB1A, RAB5A, RAB6B, RAB7A, RAB8A, RACK1, RAE1, RAP1B, RASGRF1, RBM23, RBM39, RBM8A, RBMX2, RGS20, RNF123, RNF20, ROS1, RPL10, RPL10A, RPL12, RPL15, RPL17, RPL21, RPL26, RPL27A, RPL3, RPL36A, RPL38, RPL4, RPL5, RPL8, RPS13, RPS14, RPS15, RPS16, RPS17, RPS18, RPS23, RPS24, RPS28, RPS3, RPS8, RSPH1, SART1, SEC23A, SF3B3, SF3B5, SFXN3, SGK1, SGSM3, SHANK3, SHMT2, SKIC2, SKP1, SLC5A2, SLC71A1, SLC8A1, SLX1A, SMAD2, SMAD3, SMAD5, SMAP1, SMARCE1, SMU1, SNRPD1, SNRPD3, SPAG6, SPEF2, SPG21, SPOP, SPTLC2, SRSF1, SRSF6, ST7, STK3, STK36, STK38L, STOML2, STT3B, STXBP1, SUCLG1, SUGT1, SYT1, TAF11, TKTL2, TLN2, TOP1, TOP2A, TOP3B, TPH1, TRIM24, TRIM37, TRIP12, TTLL3, TTLL9, TUBB4B, TUBG1, TXNRD1, UBA1, UBA3, UBE2C, UBE2G2, UBE2H, UBE2J1, UBE2J2, UBE2N, UBE2R2, UBE2Z, UNC13C, UPRT, URM1, UROC1, USP39, USP46, USP6NL, UXS1, VAMP2, VARS1, VMP1, VPS29, VPS35, WARS1, WDR49, XPO1, YPEL4, ZMYND12
